Paper: PMC5653762
Gene lists read by software from the paper's tables and supplementary files (Rummagene). Names were converted to human gene symbols, whatever the organism studied; row order is not kept.

Column: 41598_2017_14356_MOESM2_ESM.xlsx-H384_Angiogenesis_Avg_Ct_values-Supplementary_Table_S1
Caption: and human dermal microvascular endothelial cell (HDMEC) EVs (representative blots shown in Supplementary Fig. **S1**)  Supplementary Dataset Table S1
Genes (90): ANG, HPRT1, VEGFC, NOTCH3, EPHB2, CD34, TBP, SHH, CXCR2, COL18A1, EPHB4, ANGPT1, TEK, VHL, PIK3CA, PTK2, FGF2, ANXA2, NOS3, PTEN, IL18, KDR, PDGFB, SYK, IGFBP7, EGF, HIF1A, CXCL12, EDN1, PGF, EPO, PDGFRA, VEGFA, ANPEP, PRKCD, ITGAV, HPSE, PIK3CB, ITGB5, ROBO1, EPAS1, ENG, TGFBR1, MMP2, PIK3CD, TGFB1, TYMP, NOTCH1, ETS1, FN1, THBS1, CAV1, VEGFD, FGF9, CXCR4, TNFSF12, TGFBR2, PIK3CG, MCAM, PDGFRB, MAPK14, CCN1, GAPDH, SSTR2, FGF1, ITGA2, POMT1, CTNNB1, FGFR1, FLT1, CCN2, TNFRSF12A, FGFR2, PTK2B, NRP1, CEACAM1, SERPINE1, EDNRB, HMOX1, AKT1, COL4A1, F2R, MMP14, ITGB1, EDNRA, SHC1, CCL2, PRKCA, EPHA2, FLT4
